Source: Rummagene, which extracts columns of genes from supplementary tables. Genes are given as human symbols even where the study used another organism, and not in the table's order.

Genes (349): GMCL1, DYNLL1, HELZ2, HINT1, HLA-E, CASP1, GBP5, TXN, BAZ1A, CD300A, ARID4A, COX7A2L, KMT2E, STAT1, GGPS1, MEF2A, GAPDH, LTB, EEF1D, PSENEN, C1orf162, RABAC1, CD63, MT-ND1, KCNJ2, ACAP2, S100A6, PIK3AP1, REEP5, PNRC1, PTEN, MCL1, IFI44L, KDM6B, PILRA, S100A4, RIPOR2, PRKRIP1, FCER1G, ATP5MK, IFIT1, LST1, GK, MAPK14, MARCKS, TRIP11, TMEM219, MED6, SH3BGRL3, JTB, MX2, APOL6, CD52, PSMB7, CHD1, KCNJ15, BORCS7, NCOA1, DHX36, TAP1, NCF2, LEPROTL1, ARPC3, DDX60L, BLTP1, SKP1, HNRNPK, UGP2, PIAS1, SMDT1, TRAFD1, LAMP2, MT-CO3, TOPORS, SNRPD3, NT5C2, CHD4, UBE2L6, UBB, LGALS1, UBR2, RNF213, NDUFV2, CIRSR, FTL, NAA38, NT5C3A, RPL18, PFDN5, UQCRFS1, LLPH, IL17RA, SP110, PRRG4, RNF181, ATP5PO, RYBP, TAB2, VPS29, ROCK1, ERBIN, SAMD9, SSH2, EIF3D, IFI16, PPID, TMEM9B, N4BP2L2, UBA52, KPNB1, CCR1, NCF1, H2AJ, PHF11, RICTOR, NIN, CLEC7A, EIF4G3, MT-CYB, CIAO2A, PHF21A, NMI, UXT, NUFIP2, TNFSF13B, CCNK, SERF2, LCP2, COX6A1, SHISA5, HIGD2A, TRIM21, RXRA, LYN, PARP8, MCUB, SLC25A37, ERP29, CLC, XRN1, IL1RN, RTN4, CSTA, NDUFA1, SEMA4D, PPP4R1, ANAPC11, TMSB4X, TSPO, WBP2, SMCHD1, PSAP, COX7A2, IFIT3, MGST3, APOBEC3A, DNAJA1, RNASEH2C, ATP5MJ, NDUFA6, SP100, PRDX3, ARHGAP25, MS4A6A, DNAJC8, LAMTOR5, TLR6, PSMA1, PARP9, SMG1, C1GALT1, GATAD2A, MT-ND2, EIF1AY, EVI2A, DOCK4, COX5B, TMA7, MT-ATP6, REPS2, MBNL1, EIF4E3, RPS14, CCNG2, DTX3L, AIM2, GPBP1, ATP5PD, MXD1, ELOVL5, TBCB, ATP5F1E, NIPBL, TMEM140, ZCCHC2, POLR2G, ADAR, ATP6V1D, BTN2A1, WDR83OS, ELF1, NABP1, MRPS6, COX7B, TRANK1, EPSTI1, GBP3, EIF2AK2, PPIB, F2RL1, CRIPT, GUK1, ELOB, ZNF106, SLC6A6, TRIM38, CNIH1, TAPBP, IRF7, TPI1, PLSCR1, MYL12B, IQSEC1, RNF114, S1PR4, USP15, FAU, PRDX1, TMEM123, ITGAX, IFIH1, RASA2, PRDX5, AIF1, MT-CO2, ZNF438, PHIP, TMBIM4, TUT7, ARRDC3, N4BP1, PTP4A1, ATP5ME, AP2S1, AFF1, GPX4, MEFV, APOBEC3B, SP140, TRA2A, IFIT5, COPS9, SLC25A3, ZCRB1, UQCRH, DOCK8, TMED9, NADK, SAMD9L, CSF2RB, ZNFX1, CYBA, OST4, MAP3K5, ANKRD13D, REL, ALPK1, CST3, DCP2, XAF1, SIVA1, IFNGR2, BRK1, TXNIP, ARF1, TAGAP, TIMM8B, MYL6, GBP2, COX6B1, CDC123, WIPF1, TANK, RPS9, FKBP3, CXCR1, NEDD9, DAD1, KIF13A, HLA-F, TRIM25, IFIT2, NDUFC2, UTRN, CREBRF, SSR4, CPEB4, IL18RAP, CASP4, SAT1, RPL36AL, SPCS1, COMMD6, UPF3A, IST1, CIMAP1B, ECE1, PARP14, SLU7, CXCR2, FCGR3B, SNX20, OASL, STAT2, DDX60, ZFAND2A, RBM47, UQCR11, HLA-DRA, BTN3A1, NFE2L2, TRIR, ITPRIP, PSMB6, ZC3HAV1, TNFRSF1A, RPS11, SCYL2, FFAR2, UBAP1, FCGR3A, LYAR, SCAF11, PICALM, GPX1, BECN1, RAB8B, TRIM22, RESF1, SMAP2, CELF2, GBP1, RAF1, PPP1R21, CAT, FYB1, OAZ1, ITPK1, PSMB4
Column: Table6.xlsx-neutrophils_IDEAS-IIP

Genes (266): OAS2, CNDP2, UBA6, TOX, ITGB7, VRK3, ALDOA, MAP3K13, SLC40A1, ZBTB21, ZNF652, SAFB, TMEM160, GAPDH, CSGALNACT1, SUB1, ISCU, MAML2, RABGAP1L, PSME2, MAP4K4, RSRP1, RUFY2, GTF3A, RAB1A, UBQLN1, HMGN4, MRPL1, SLC5A3, PTPN4, AKIRIN1, SOCS4, ENSA, UBE2L3, ACAT1, AP1AR, MRPL51, VAPB, MRPL54, RSL24D1, CD164, MYDGF, NOLC1, TOP2A, SNRPG, RBAK, LSM12, PCNA, OTULIN, SYNCRIP, GTF2H1, LAP3, GMFB, TOR1AIP2, XPC, IL18RAP, USP33, COG3, THOC7, SNX20, CCDC112, TUBA1B, CD2, ZNF791, WDR45B, TMEM170A, HMGB1, PNPT1, SPCS3, GNB5, PSMC1, ASAP1, UBE2F, HSPA8, THEMIS, ADIPOR2, YARS1, ATP8A1, HMGN2, DNAJC10, RPS4Y1, PPP1R11, EIF1AY, SSR2, KCNAB2, STAT1, TRIM21, UVRAG, APOBEC3G, GHITM, MT-CO1, CA5B, UBLCP1, NCOR2, FABP5, FAM91A1, CEP20, TMSB4X, C12orf75, CAMLG, PARVG, RNPS1, CD244, MPP7, FIS1, CDKAL1, VCPIP1, SLFN13, SH2D1B, CHCHD7, NAA50, ARMC1, MR1, C22orf39, MPC2, VDAC2, AKR1B1, FAM111A, UTP6, EVL, ATP1B3, NAA38, LZTFL1, GSTK1, TMEM230, GORASP2, CLK1, GLTP, FCRL3, H1-3, DDX3Y, NDUFB9, ATXN7L3B, UBE2J2, B4GALT1, YWHAQ, HNRNPL, TBC1D31, PLIN2, AIDA, ANXA6, JADE2, SFXN1, IL10RA, LIMS1, CD84, MRPL21, GATAD2A, CCT3, SH2D1A, DDX60, HBS1L, METTL5, PBDC1, STMN1, ARL6IP5, YEATS4, RPA2, HSP90B1, H1-2, SHLD2, EIF4G2, IRAK4, RCN2, SRBD1, OXNAD1, NAA15, XRCC5, UBB, TUBB, CD99, TMED2, NDUFB7, GZMB, NUSAP1, CYC1, ARHGAP10, ZNF28, IL18R1, ADRB2, YWHAE, PRPF3, GPBP1L1, PTRHD1, H2AC17, GZMA, NFKBIZ, DDA1, H1-4, ADCY7, BRWD1, RERE, RAP2B, GBP4, VBP1, ACTL6A, CALR, MRPS7, SKA2, NAA20, GTF2A1, DSTN, SKIC8, AGA, C8orf33, GNG2, LRCH3, TIFA, ATXN7L3, HSPE1, BAG5, MED30, KIZ, CAPN2, EFTUD2, MCM4, OPTN, ITGA4, HMGN1, CDC25B, PDIA6, NIPSNAP2, MRPL9, P4HB, CISD3, ANP32E, BCAS2, CGGBP1, P4HA1, SMARCAD1, TENT2, RBPJ, WASHC2A, RWDD1, NMRK1, EDF1, PTMA, CSNK2A1, CNIH1, DYNLRB1, GTF3C6, IL32, BCAP29, DDX23, KANSL2, PWP1, COPS9, ACP1, CCNT1, GRSF1, UFC1, PARN, NNT, AIP, FAM32A, ABHD13, GPM6A, PNPLA8, HSPA5, PTPN22, PPFIA1, BPGM, BLCAP, NCALD, PPP2R2B, PSMB10
Column: Table6.xlsx-T_NK_cells_IDEAS-SS

Genes (446): MDM4, IQGAP2, SPATS2L, SRSF10, RSBN1L, SENP7, EHMT1, KMT2E, MEF2A, RBBP6, RALA, PHF3, SERBP1, TMEM245, CERT1, DBNL, SCLT1, TRAFD1, PSME3IP1, YIPF4, DDX18, ADH5, CCDC91, DDX60L, KIDINS220, FBXO25, ATXN7, SDHC, CUX1, PRPF38B, CCM2, RANBP2, CMKLR1, SMARCA2, CCT6A, TIA1, NFATC3, UBA52, NIPBL, RNF34, METAP2, TMEM181, HMGN3, SCFD1, TRIP11, NSD3, CCDC88A, GTPBP4, ARHGEF3, SAMD9, RBM26, EBPL, AGL, ISG15, IFI44L, TTN, ATP6V1D, USP9X, MYO9A, VPS28, RPAP2, CDC5L, MTIF2, CD226, ADD3, ARF4, RASSF4, KMT2C, CIRBP, OAS2, NAA20, DIP2A, KLRC1, PDE3B, IFIT2, ANKRD12, CCAR1, MRPS9, CILK1, NAA35, HNRNPM, SUCLG1, DYNC1I2, LSM5, OAS1, COPS5, UBR1, AKAP9, DMTF1, PRIM1, BTN3A1, TOR1AIP2, PARP1, SLFN5, PAFAH1B1, ZMYND8, HOOK3, TRMT13, RAB29, XIAP, IFI16, NIFK, DIAPH2, N4BP2L2, ASNSD1, BLTP1, HNRNPD, PHF20L1, KTN1, PTBP3, ZAP70, BCL11B, IFIT5, LARP1, MTRFR, ZNFX1, SASH3, NDUFS1, SERPINB9, SLCO4C1, OSTM1, CHORDC1, NDUFA2, RNF8, ERAP2, LY6E, OSBPL9, DNAJC13, ORMDL1, TAF1B, SPG11, CEP290, STRBP, IFI44, USP24, CCR7, C6orf62, GALNT7, FRA10AC1, ST3GAL1, SKIC3, EEF1E1, EIF4G3, SMC1A, SYTL2, ZRANB2, CNOT4, MAX, CLEC2D, ASH1L, C14orf119, PRKAR2A, PHF6, UBAP2L, MX1, SRSF5, SELENOK, ZKSCAN1, STX16, TNFSF10, BPTF, SAMD9L, LPCAT1, NFATC2IP, ARID4B, IFIH1, PPID, PRPF40A, STN1, WDFY1, SRP54, RERE, REST, INIP, MINDY2, VPS13C, IK, WSB1, RAP2A, SLTM, AZI2, ZBED5, RAN, BRD8, SP140, RBM17, PABPC1, AP3S1, PSME4, NEMF, PDS5B, NSA2, VPS13D, KDM2A, CREBRF, ARID2, MRPL9, PIP4K2A, MAGT1, TOPBP1, OGA, JUND, TARS1, MRPS21, USP16, CWF19L2, PNN, GUF1, RSF1, CD69, LIMA1, SREK1, ATL3, SCAF11, PRRC2C, JUN, PRKRA, DKC1, GABPB2, SUGT1, CHTF8, RPAP3, DEF6, CSNK1D, EPSTI1, HNRNPH1, EIF2S2, AHCTF1, NKTR, U2SURP, THOC2, C19orf12, EZH2, LUC7L3, E2F3, STK10, TCEAL8, CD247, SYNE2, BST2, SON, ZMAT1, GZMK, NGLY1, NRIP1, CEP85L, IL6ST, LNPEP, SKAP1, SATB1, RBM28, PUS7L, GLYR1, PPWD1, DHX36, ZNF148, PARP9, CEBPG, PPP1R21, CHD9, EDEM3, ZNF638, RESF1, BDP1, SLK, SMIM15, PHIP, CYB5A, COPB2, MTF2, IFIT3, KBTBD3, TMEM161B, SNX1, PPP1R12A, ANKRD36, DDX10, AKAP10, SP100, PPP1R15A, DDX50, TENT5A, LAIR1, CYFIP2, UBR3, YWHAB, HMG20A, UPF3B, PARP14, EPB41, XRN2, BTAF1, GTF2F1, KHDRBS1, TRIM33, CNOT2, JCHAIN, ITK, PRP4K, TAF1, MCM3, SCP2, TNPO3, CCDC146, CD48, IMPACT, RBM5, ATRX, FRYL, FYRD1, INPP4A, GLRX3, ICE2, PCNX4, YTHDC1, NOL8, MAT2B, ZBTB44, SRSF6, OBI1, ZRSR2, CEP57, KDM5A, ETNK1, BRIX1, KAT6A, EXOC1, SP4, IFIT1, FNDC3A, XAF1, BTN3A2, MYCBP2, ELK3, TUT4, TRIM44, GPATCH4, ITPR2, AKIRIN1, MAPRE2, MYNN, PCMTD1, USP47, AKAP5, TMEM60, SENP6, CEP78, RIGI, BOD1L1, PLP2, POC5, AP3B1, CWC22, FLII, ARID1B, ATAD2, LARP4B, NAA16, CPSF2, GIMAP1, NDUFV3, LAP3, PNPLA8, YWHAE, ANKRD36C, SYT11, SPCS2, ARGLU1, NBR1, CEPT1, CEP44, WDR36, CFAP298, AFF4, BIRC2, CMC1, TPR, GOLGB1, WHAMM, RBM25, CCDC28A, KIAA0586, GIMAP7, EIF1, ITPRID2, TBC1D4, PNISR, TRAF3IP3, CCND2, NUFIP2, MRPL19, ERGIC2, RSAD2, SFI1, PHC3, MPHOSPH8, KIF5B, PHACTR2, PHF14, ARHGAP25, PRKCQ, CELF1, LEF1, IARS2, ARF6, DMAC1, RSL1D1, PAPOLG, METTL9, PARP15, NUMA1, TMX3, ANKRD49, GIMAP6, CALCOCO2, UBAC2, CDYL, FUS, ATP5MC1, UBXN4, UTP11, HERC5, MRPS35, SRRM1, CBX3, SMARCA5, FGFR1OP2, ZBTB11, STK26, GIMAP8, OAS3, PCM1, NUCB2, FCMR, MIX23, NME2, CFAP20, NAP1L4, SLF2, GOLGA4, TAOK1, CKS2, GIMAP4, AKAP13, PRPF39, STK4
Column: Table6.xlsx-T_NK_cells_IDEAS-DM

Genes (232): EIF2S3, NDUFB1, CUL4A, ARPC3, ZCCHC7, DDX21, PSMB3, PAIP1, AP3M2, FXR1, CCDC14, ZNF430, ZFX, CENPC, RAN, SGTB, PSMB8, SDHD, TRPM7, GTF2F2, HLA-DMA, PDZD8, SRSF7, MRPL24, FOXO3, NDUFB3, SARAF, AGTRAP, EEF1A1, BPNT1, TCF7, BIN3, CKLF, HSBP1, SEC63, DNAJB1, MRPL40, CLIC1, RETREG1, CLEC2B, FBXO34, RNF216, CTDSPL2, ERCC6L2, FNBP4, VTI1A, PCLAF, EIF4B, OSTF1, TMEM131L, PAG1, UBB, RPL14, PSMA4, PEBP1, CD300A, CD53, GSPT1, FAM177A1, TNFAIP3, GNG5, PSMB9, CNOT2, GON4L, PFDN2, STT3B, PARP11, PTAR1, LSM14A, CDC14A, TMEM156, SESN3, HMGXB4, FKBP1A, PYCARD, DNAJC2, APOBEC3G, VEZT, TNFSF10, FBXO21, CD69, SUPT4H1, NDUFC2, RANGRF, DMAC1, DNAJC15, ATP6V0E1, NPC2, ZFP36L2, TXNDC17, SH3YL1, TSN, RPS4Y1, TAF1D, NDUFB6, TSLIG1, DUSP16, PIK3IP1, COX6A1, TENT4B, AREG, USP36, S100A6, JAK2, NAT10, JUN, PSPC1, CYBA, FCER1G, EIF1AY, NAP1L1, GOLGA8B, CBL, CDK11A, RHOH, PRELID1, DDX3Y, HNRNPA1, TBC1D15, HSP90AB1, PSMA2, TNRC6B, DAPP1, TYMP, KIZ, BCL2, ANXA2, ZNF277, CLSTN1, LGALS1, PSMB10, SHISA5, TMEM165, CD96, TMC8, TCERG1, GART, CEP68, CEP95, NCBP2, DBF4, CYP20A1, KLF9, FRG1, MYL6, ADI1, METTL16, TOMM20, ATP8B2, AAK1, ANP32B, ATP5PF, INPP4B, PPP1R15B, EIF1AX, MBIP, KLF3, SQOR, CNST, PRKX, TMBIM4, RPS28, PGRMC2, CYLD, RPL6, ZNF609, CD3E, COX7B, PPP6R2, PIK3R1, DHX40, BLOC1S1, TTC14, H2AZ1, MGAT4A, IRF2BP2, KIAA1143, UBE2L3, L3MBTL3, CARD16, CA5B, DPP7, FAM217B, RTKN2, PNO1, EIF5A, OAZ1, TBC1D23, GOLGA8A, EIF2A, ACTL6A, MTDH, UBXN2A, ATP1A1, ALOX5AP, DENND10, RPL10A, COX8A, SF1, PABPC4, NOP53, PCGF5, TMCO1, UBL5, DEDD2, PTGES3, GATA3, RPL7, SLC39A10, RPL9, RPL38, PPIL4, FAM13A, NOP14, ZBTB1, CAP1, MT-ND6, ATP5F1E, MRPL51, TRAT1, WTAP, SLC38A1, CCT5, RPL22, TMEM59, MSI2, LRBA, PMS2, ELOB, UBE2D2, BTG1, NELL2
Column: Table6.xlsx-T_NK_cells_IDEAS-SSc

Genes (647): TNRC6B, EEF1D, ELK4, POLR2C, DDX17, RBMX, MARK2, LRCH3, PUM3, RABAC1, ATP5MK, BTN3A2, TTC3, ARF6, TXK, CLC, EHMT1, CBX5, NUMA1, SMG1, RPL36AL, S100A8, PIK3IP1, GPATCH2L, KDM2A, TAF9, NR1D2, EIF3J, HERC4, ATM, KRABD5, CDC37L1, CAND1, TES, OSBPL9, SUPT4H1, NLRC3, BTN3A1, STAG1, DDX5, SENP7, RANBP2, TCIRG1, SEC11C, IKZF1, GLS, ANP32B, ITGA6, SLC38A1, ERAP1, ASH1L, PCNT, GOLGA8A, CCDC90B, ZBTB44, PIP4K2A, GTF2H5, AP3S1, BRD4, GTPBP4, HMGN1, L3MBTL3, ITK, SUCLG2, ARPC3, CBL, RNF20, NCKAP1L, LAP3, SSR4, FUS, EMP3, HSP90AB1, PARP14, ZNF101, GON4L, IRAK4, TMEM219, BICRAL, PRDX5, CGAS, ZNF207, USP24, GPX1, NDUFB10, PDIA4, MTF2, IL6ST, GIT2, SRRM1, HNRNPM, TCF12, TBC1D31, SCAF11, RRP1B, EEF1E1, MRPL19, RASA3, SCO2, CHD9, GLTP, ABLIM1, DAD1, DDX18, EIF4B, MSH3, TOP2B, PRDM1, RNF114, MRPL30, PBDC1, DNAJC10, CGGBP1, ITGAE, LUC7L3, TACC1, RAP1GDS1, NCBP2, SFT2D2, SMARCA2, NAP1L4, NGLY1, RBBP6, HNRNPLL, TLK1, NUCKS1, LAX1, ARMC1, ZNF506, SMG7, EIF1AY, WDR82, ZNF708, MAP7D3, CD47, RNF213, MATR3, GMFG, UBL5, KHDRBS1, PSMC6, TNRC6A, ACP1, ATP6V1C1, S100A12, ADSS2, HMGCS1, C6orf62, RBM28, SEPTIN9, XAF1, MYL6, DDX24, NSD3, EFR3A, SP100, KMT2A, VPS13B, FOXO1, FKBP5, EPRS1, CRIP1, SF3B1, RPS9, PRKCQ, STK4, KAT6B, LARP4, DBF4, CD2AP, TCF20, DHX36, TSN, RSBN1L, SP140, DDX39A, AKAP9, FUNDC2, UHRF2, RBM25, TARDBP, YWHAB, MYL12B, CYTH1, GPN3, RPS4Y1, C1orf56, DIP2A, MED4, PUF60, HAX1, ATXN7L3, RAPGEF6, NR3C1, CTDSPL2, FRYL, PCM1, UBXN1, DDX60, ICAM2, ZNF675, UBE2V1, MED30, ANAPC13, TMOD3, TOGARAM1, ATP5MG, HNRNPA2B1, COMMD1, TMEM181, SUN2, RABGAP1L, WSB1, PSMD10, C15orf40, DYNC1H1, ILF3, BCL11B, CCDC88B, SAMHD1, IKZF5, OSER1, CNBP, ECH1, FLI1, PDE3B, CIAO1, BRAP, FEZ2, TULP4, EIF4G1, PLAAT3, AAK1, UFM1, ATXN7L3B, TRIM13, CD3E, OGT, FAM162A, CCND2, TENT5A, FAM13A, KMT5B, NOP58, TAF1D, SNRPD3, H2AZ1, NUCLEOLIN, POLR3GL, PABPC1, EVL, CFD, HNRNPU, GNL3, UTRN, KMT2C, MAML2, SPATA13, HEATR5B, PPIG, NAGK, TFDP2, CCAR1, TMPO, ATP6V0E1, S100A9, PIM2, PTPN22, SF3A3, RPS14, ATMIN, OARD1, PSMG2, SERINC5, UBLCP1, YTHDF2, RBM33, HNRNPA3, PPP6R2, ZBTB11, EIF2A, CUL3, COA8, GORASP2, SRBD1, DHX9, FAM177A1, SYT11, PSMB3, CDK12, CLDND1, EIF1AX, BLOC1S1, URI1, WBP11, ZNF652, TRIM44, CYP20A1, RAP2A, RABEP1, FNBP4, MFSD1, YWHAE, WASF2, MRPL13, HNRNPF, KPNA1, NUDT21, VPS13D, BMS1, SLK, TRIB2, PRPF6, UBA52, NAA35, PSME4, UBR1, SF1, ATP8A1, DNAJC1, PRMT2, KAT2B, DCAF7, KIF5B, UTP6, WNK1, YY1, LST1, PTPN4, S100A4, STAT4, SON, DNMT1, SERPINB9, NBAS, TMEM109, PSMC3, NAA16, SQOR, S100A6, TRPM7, KLF3, USP16, TLE5, STAT1, TPP1, IL32, CSTA, NDUFB6, PRKACB, ATP5F1E, EIF4G3, BLTP1, RSBN1, SERBP1, CNTRL, HACL1, STAU2, CHD4, JTB, KLF12, TRIM56, TMX3, TPM4, TSG101, RPS6KB1, ATP5PF, PAPOLG, UHMK1, TAF1B, NCF4, CKLF, ELOC, BHLHE40, UXS1, PNPT1, WASHC2C, GLG1, AKAP11, BTN3A3, PNISR, GALNT7, CDK17, ATP5MGL, NUP98, HEXIM1, GARRE1, UBXN7, SELENOF, KMT2E, OTUD6B, BLOC1S6, TZMP1, ZNF568, GRPEL1, CYFIP2, USP47, BAG5, RNASET2, LAMTOR3, HMGN2, ATF7IP, MYCBP2, GPATCH8, CLSTN1, CHD3, BIRC6, ZRANB2, PABPC4, ZFR, CETN3, ZNF24, CCDC186, NTAN1, POLE4, TBC1D15, BRIX1, TSPO, TMED4, SMAD5, FCGRT, PAPOLA, TDRD3, ZBTB1, MICOS13, METAP2, HUS1, ZNF280D, VTI1B, ITPR2, SET, SLFN5, CERT1, TBCB, ITGA4, DOCK10, DYNC1I2, FCN1, RBM8A, AP2B1, C1GALT1, ARHGEF3, CRBN, CLEC2D, SRA1, ELOB, SERF2, UBE3A, OAZ1, NOP10, COPB1, SNRNP27, B3GNT2, PIGC, ERGIC2, CLTC, FTL, CD3G, MRPL55, SPTBN1, SATB1, ZC3H7A, ERBIN, PCNX4, CKAP5, RBM39, DCAF5, CEP95, BRWD1, LNPEP, NAA15, PCBP2, ACIN1, LYZ, PHF3, ATR, ETAA1, BLCAP, PAG1, CDC27, USP34, ZFP36L2, ZNFX1, CALR, BNIP3L, MYH9, MRFAP1L1, PGRMC2, LMAN1, KCTD20, UQCRQ, CYLD, SAMD9, ATP5PO, MBNL1, C18orf21, ARFGEF2, GPX4, PFDN5, N4BP2, NAP1L1, SMARCA5, CMKLR1, SCAND1, SMIM26, SLAMF6, FNBP1, CD5, KDM1A, ITSN2, EIF3A, CST3, YWHAH, BDP1, GPBP1, PRRC2C, UBR3, SPOCK2, SYTL2, RAN, COX5B, BAZ1B, PSMB2, HNRNPK, HSBP1, CUX1, SYNCRIP, XRCC5, WASHC2A, ECD, TXN, CD8A, VHL, TRAPPC2L, LAMTOR4, NKTR, DNAJB14, GBP4, AGFG1, RIOK1, ZCCHC9, REST, ST3GAL5, UBE2H, SECISBP2L, MAF, HNRNPDL, VPS13A, ANXA1, DPM3, SVBP, HIVEP2, IPO5, RO60, EIF6, SSRP1, CCSER2, ZC3H15, CWF19L2, RBMXL1, STK39, AIF1, PIM1, RAB3GAP2, SUPT6H, PARP1, ZBTB7A, KLF13, YTHDC1, CELF1, IFI27L2, GIMAP8, UQCR11, PRELID1, ADCY7, KIZ, ZC3H13, KLHL9, HNRNPL, SPART, ETS1, EPB41, CNOT4, TUBB, ERCC3, ATP5MC2, RASA2, OAS2, NAA50, ATP6V0B, RPS19BP1, HMGXB4, FAU, CBX3, AKAP5, TAB2, TBC1D5, U2SURP, ARHGAP12, ZNF644, COX6A1, MBIP, KAT6A, ATP6V1D, WDFY1, PRKX, EIF2S3, MIF, NUFIP2, LTV1, ADAM17, THAP5, LSM14A, TCOF1, TOX, ZNF91, LPAR6, SUGT1, CAMK4, STK38L, ANKRD36, CD226, MYO9A, SMIM12, KPNA6, HNRNPD, BST2, SKIC3, OPTN, IKZF3, EDF1, MCMBP, FKBP11, TSLIG2, LRBA, ARFGAP2, HNRNPH1, FUBP1, FLII, PPP2R5E, CCL4L2, GNA13, THOC2, RAPGEF1, R3HDM1, KIF2A, ELF1
Column: Table6.xlsx-T_NK_cells_IDEAS-IIP

Genes (72): QRSL1, LSM8, KIAA1143, CHCHD7, SET, TBCA, HLA-DPA1, XAF1, RPL13, DDX46, FNBP1, TLR10, PRKD3, SNX2, CCDC66, DAPP1, RPL14, HLA-DPB1, CCNK, CCNL1, TAPBP, DNTTIP2, SYF2, RASSF2, UBE3A, U2SURP, HBS1L, NBN, OFD1, PSMB8, VIM, ZNF92, EIF3E, ARL14EP, PPIA, ANAPC16, RPS4Y1, MAP1LC3B, NDUFA1, COX6A1, TRAM1, UPF2, TOMM20, IRF1, ACTR2, TAOK3, RNGTT, HLA-DRA, CGGBP1, GBP5, DHX9, IFI44L, PTPN1, PIK3CA, NDUFB9, PPM1K, FAM111A, EZR, MS4A1, ACBD3, PSMB7, ZNF638, HLA-F, NCOA2, SEPTIN6, GDI2, ITCH, ANXA6, PUM3, PMAIP1, SSBP1, TMEM156
Column: Table6.xlsx-B_plasma_cells_IDEAS-SS

Genes (155): NIN, RPL35, CDC5L, SAMD9L, ARID4B, XRN1, CEP63, RPS28, AKAP11, ARF1, RPL18, RSBN1L, ZDHHC20, UBXN4, BCL2, FAM204A, MZB1, ELOVL5, MX1, MARCHF7, CAPZA1, BOD1L1, USP1, STRBP, DGKD, APLP2, CARD8, RPL24, HOOK3, NT5C3A, EIF5B, DDX60L, ACAP2, SRSF6, PSME2, RPL34, BAZ1A, RPL26, LCOR, ROCK1, SH3BGRL, PDCD10, AKAP13, DDX17, PRKAR1A, SPTBN1, OST4, HNRNPD, SENP6, IFI16, RPL19, SBDS, RPS29, UTRN, DOCK8, PARP1, FAU, SAMD9, ARHGDIB, FCGR2B, PPIG, ERLEC1, CCT8, SEC63, CCDC186, ZFC3H1, N4BP2L2, VCAN, LUC7L3, PLSCR1, RPS27, MEF2C, CWC22, ZNF106, SSR1, RPS7, FKBP3, TNFSF13B, RPS8, WASHC4, OGA, STAP1, SLC38A1, CEP120, CALR, SYNCRIP, ATF7IP, PPP1R12A, TOMM7, CWF19L2, SKP1, IFIT2, RBMX, IFI44L, RPS15, PRRC2C, RPL27, RSAD2, KHDRBS1, CAMK1D, AFF4, RPL8, RPS21, TNFSF10, REST, TSTD1, PTGES3, C9orf78, CANX, TIA1, NEDD9, CUL5, ARPC1B, RAB8A, RPS3A, TLN1, ZC3H15, NIPBL, PAPOLA, HNRNPDL, EML4, STXBP3, TLE4, GOLGB1, PSMA7, PRPF38B, ATRX, TOP2B, PPIA, GAPT, DHRS7, SUMO2, TUT7, ISG15, HNRNPR, USP34, RPS14, SMC4, RPL10A, EEF1B2, TTC1, RNASE6, NUCB2, RPL37, PHIP, GLIPR1, EIF3D, SRRM1, UBXN1, RPS12, APOL6, KMT2A, HNRNPA2B1, HDAC1, RPS15A
Column: Table6.xlsx-B_plasma_cells_IDEAS-DM

Genes (242): USP15, ARGLU1, LSM14A, B2M, FCGR3A, RWDD1, FYB1, NEDD8, RPL34, IFITM1, CD79A, CLEC2B, RPL11, ARF1, SH3GLB1, NEMF, APOBEC3A, RBM33, RAN, BIN2, RPL21, CXCR2, H3-3A, HNRNPA3, KMT2E, CKLF, MNDA, ARPC5, NAP1L1, ATP6V0B, HMGB1, ELF1, LILRB3, MYL12A, ST6GAL1, RNF149, VMP1, MYL12B, FUBP1, CLEC12A, RPLP0, LAMP2, CCDC50, TALDO1, EEF2, TMF1, SNRNP27, IFITM2, ENSA, TSC22D3, CARD16, CARD8, IFIT2, EIF4B, GNG5, ASCC3, RPS4Y1, ARPC3, CASP1, NSA2, NOP10, PDIA3, RPS3A, ARHGDIB, CFLAR, FFAR2, TNFSF13B, ERLEC1, C5AR1, RPS6, EVI2A, SOD2, NCOA4, H3-3B, BASP1, SDCBP, CSF3R, SFPQ, LRRK2, HLA-DMA, NRBF2, RPL37A, SUCLG2, EEF1A1, FTH1, PARP9, OGFRL1, PTPN1, LST1, HLA-C, IDI1, LRRFIP1, ELOB, UBE2B, GBP1, MSRB1, GCA, ITM2B, FPR1, TMED9, HSD17B11, MARCHF1, ARPC1B, AIF1, PRR13, LITAF, NDUFB6, CTSS, CD63, CCT3, HNRNPA1, CSTA, TYROBP, CMTM2, C1D, RPL22, TNFAIP6, SERPINB1, NOP53, CSNK1A1, RABEP1, PTGS2, RNF13, SRSF7, SELL, TMEM14B, UQCR11, TMBIM4, MX2, EIF2A, RPS7, FGL2, RALB, VSIR, LAMTOR4, EVL, FCGR3B, NCOA3, ZNF644, ARL4A, SORL1, RPL7, GIMAP4, S100A9, SRGN, S100A4, IRF8, RNASET2, SEC14L1, ARPC2, MCL1, RHOA, ITGB2, JAML, TMCO1, EZR, RGS18, RPL28, TMEM156, BCL2A1, EEF1B2, NUMB, PTMA, S100A12, HLA-E, COTL1, RPL5, LTN1, PECAM1, DDX21, HLA-B, RPL23A, ATP5ME, CLEC7A, CASP4, FBXL5, RPS4X, BTG1, TBC1D5, H2AC6, ATP6V0E1, USP10, ALOX5AP, RAB30, IGSF6, OAZ1, NIBAN1, SERP1, RPL8, CD69, NOP58, RPL6, RPL10A, DIS3, P2RY13, GBP2, CD46, MYL6, IFITM3, NAMPT, CDC40, AGTPBP1, ARHGAP15, HSPE1, VNN2, S100A6, RNF168, RPL36A, TYMP, PRDM2, RPL3, GABARAP, RPL7A, AQP9, EIF3H, S100A11, TNFRSF1B, BID, S100A8, FCER1G, YBX1, TNFRSF10C, TUBA1A, ZRANB2, RPL4, ASAH1, TTC3, NUP214, CLIC1, IQGAP1, JUN, TMEM154, RPS28, FTL, FCGR2A, GMFG, S100P, RNF7, VASP, PTCD3, RPS3, LY96
Column: Table6.xlsx-B_plasma_cells_IDEAS-SSc

Genes (273): TMEM156, TMT1A, BANK1, STEAP4, IL2RG, BNIP3L, HLA-DQB1, BLTP1, OPTN, GPX1, EFCAB14, CLEC2B, AIF1, ANXA1, SAT1, EPC1, PECAM1, HLA-DRA, FGL2, PLEKHA2, LEPROTL1, SRSF7, CORO1A, TMEM154, CXCR2, NRBF2, SNX3, PTPN1, SH3BP5, IKZF3, IGSF6, CASP4, HLA-DPB1, DNTTIP2, BACH2, FPR1, SNX2, KIAA1143, ATG12, GMFG, JUN, MYL6, IKZF1, GCA, ASH1L, RPS4Y1, STAP1, SYK, P2RY13, PRP4K, PABPC1, TYMP, ABLIM1, RPL3, DDX17, MARF1, CSF3R, GNG7, EEF2, TMEM131L, CFLAR, COTL1, MSL1, VMP1, DHX36, PDIA4, FCMR, NUP50, SOD2, PAX5, WASHC4, H2AZ1, GLUL, ARRDC3, S100A11, EIF4B, ARL4A, ARPC5, TNFRSF1B, S100A4, WASF2, STAG2, UBXN4, H3-3A, PTMA, HLA-DQA2, FCGR2A, DNAJC10, S100A12, AQP9, COX7B, ITM2B, NDUFA1, BID, MS4A1, PRR13, TTC3, USP8, NDUFB9, UBL5, CD63, ETS1, CALR, FBXL5, MARCHF1, YWHAZ, EEF1A1, CTSS, ZCCHC7, RPL5, PRELID1, ELOB, UFC1, RPS3, FCGR3B, NCOA4, SERPINB1, UBE2B, SH3KBP1, RAP1A, CD74, CD37, CUL5, MBNL1, DGKD, SDCBP, IFITM2, UQCR11, RALGPS2, HSP90AB1, ARGLU1, LTN1, HLA-DPA1, SNX22, ERLEC1, ITSN2, CSTA, RAN, SMC5, HMGB1, CLEC2D, CMTM2, CHD2, PDCD4, LITAF, NOP10, LST1, TALDO1, JAML, OAZ1, ANXA6, VIM, ASAH1, TENT5C, H3-3B, EIF3H, NAMPT, PPIG, HLA-DMB, HLA-DRB5, IRF8, CDV3, CCNK, TYROBP, AKAP11, ADAM28, REST, GBP2, MEF2C, CD79A, ITGB2, MSRB1, S100A6, DNAJC7, QRSL1, DDX18, TAGAP, RACK1, EVL, NOP58, LRRFIP1, SF3B1, MARCHF7, EVI2B, EIF4G2, TCL1A, ATP6V0B, FTH1, C9orf78, RTF1, DDX46, C5AR1, VNN2, SRSF11, LY86, RAB7A, BCL2A1, FCER1G, LAMP2, SF3B2, NUCLEOLIN, S100P, RAB30, LYN, HNRNPD, S100A9, EIF4A2, IFI44L, FTL, RPL6, PIAS1, PLAC8, HSD17B11, B2M, NIBAN1, EAF2, RNGTT, CKLF, SRGN, TUBA1A, TRAF5, UGP2, TNFRSF10C, RGS2, RAC1, UBA52, HNRNPK, MNDA, SON, HNRNPA3, EZR, CLC, RPL28, USP10, NPM1, PSMA2, PDIA3, PARP1, SEPTIN7, EIF2S3, H1-2, HNRNPA1, HSPD1, TOP2B, RBMX, FCRL1, CD69, STRBP, KMT2A, NUP214, TCEA1, NEDD8, HLA-DQA1, PMAIP1, SEC14L1, BCL7A, MYL12B, S100A8, DDX5, G0S2, BZW1, FOS, ALOX5AP, YBX1, ACBD3, BTG1, KIF5B, RSL1D1, ARID4B, ST6GAL1, LAMTOR4, SERBP1, CAPZA1
Column: Table6.xlsx-B_plasma_cells_IDEAS-IIP

Genes (307): IRF2, TRRAP, FRMD8, CSF3R, RAB8A, DRAP1, CALHM6, HINT2, CYP4F3, FGL2, TAP1, BTBD6, HLA-DPA1, FCGR3A, LRR1, KLHL6, EPB41L3, RUBCN, XAF1, LAP3, AIP, JMJD1C, F13A1, SYNGR2, STEAP4, RNASEH2B, UBE2L6, IFITM3, PCGF5, RPP21, PDCL3, CES1, ASPH, KDM1B, ZFX, LILRB1, APOL2, CLEC4D, MICOS13, CALCOCO2, RNASE2, ANKRD22, ZFP36L2, CXCL10, HLA-F, RBBP8, RPL5, CEBPD, MSANTD4, BTN3A3, GNG2, FBXO6, DDX60, HLA-DQA2, SRBD1, GREM1, HK1, TFRC, PRADC1, PARP14, ACTR3, ZNF597, WDR43, PSME2, RPS6KA3, STIP1, AGFG1, MAN1A2, SLC12A6, TSSC4, TBC1D12, ARHGEF3, DDX50, GALNT6, HIF1A, CFD, CD302, MGST1, CNDP2, GPM6A, MCEMP1, EXOSC10, DEFA3, VRK2, CD180, IRF5, RETREG1, SERPINB9, AATF, BID, SLAMF7, FGD6, RPS4Y1, PHACTR1, STRADB, FAM111A, ICAM2, MRPL47, FRMD3, SCIMP, PCMT1, PSAP, RABGAP1L, S100A8, FEN1, MRPS18A, AGTPBP1, COIL, CIAO2B, CASP1, UTY, CDKN1C, GIGYF2, GSAP, SSRP1, OAS2, CEP15, BAZ2B, MS4A7, IL1RAP, TIPE2, NOC3L, NAGK, UIMC1, MOB1A, PPP1R3B, BATF3, PDE4D, ZNF274, KDM5C, PALB2, ZNF14, GGTA1, SNRPN, IL18, HLA-DQA1, FBXO11, RBM25, MPC1, HDAC6, BLVRA, EI24, PML, JAK2, APIP, TRAFD1, PCNX1, SORL1, RPS27L, CD163, RNF168, HINT3, MAP2K7, RUNX1, CLU, E2F3, HSPE1, SIDT2, PSTPIP2, WASHC2C, DCP1B, HSPA8, PRNP, NCALD, MCL1, BST2, IDH2, PTMA, OAS1, AK2, MEA1, MAP1LC3B, HLA-DRA, AQP9, NFKBIE, TRIM22, OPTN, PSMB8, UAP1, GBP5, CX3CR1, SERPING1, GBP3, DTX3L, NRG1, NIBAN1, ING5, PSMG2, ITGAL, MTHFD2, ZNF22, IFI27, SGPP1, CUL1, SNX10, SEC31A, RHOC, PARP9, GBP4, SOX4, TRIB1, PLAAT4, APOL3, GBP2, APOBEC3G, MAP2K6, IKZF1, MRAS, UBQLN1, RNASE6, CCT4, AP1S2, HLA-DPB1, GCH1, CYSLTR2, RAP1B, PI3, GBP1, SPN, ZC3H14, C19orf25, WARS1, CXCL8, FAM20B, FUOM, EZR, APOL6, STAT2, CKAP4, STAT1, RMDN2, GPR34, C9orf78, HSP90AB1, BTN3A1, SPATS2L, PSMB9, GLYR1, RFX5, ALG14, F5, SCRN1, DDX3Y, AIM2, TCP11L2, TNFRSF14, GET3, RAB24, ZNF91, SELENOI, MSL1, RNF213, PSMC2, PFKL, CNOT7, MIA3, UXS1, BTK, TNFSF10, CD74, GTF2H3, HSPH1, UBE2B, CHP1, CDYL, EIF1AY, ING2, NEXN, PLBD1, PTP4A1, NEMF, P2RY1, GOPC, PNRC1, CTSC, S100A12, VCAN, NSL1, EML4, C4orf33, SLPI, CMTR2, CYP1B1, TRIM69, CD36, S100A9, ADAR, MS4A1, ZNF514, WAS, VAMP2, PHF10, PPA1, SERPINA1, ARAP2, HLA-DMB, RBP7, MYOF, CDH23, ABI3, VAMP5, SAMD9L, TCEAL3, RPP30, MT2A, IFI44L, TMEM80
Column: Table6.xlsx-monocytes_DESeq2-DESeq2_of_major_celltypes_in_blood

Genes (506): GPN3, CENPT, INPP5D, ZBTB38, CALM1, SUN1, CD3E, TENT4B, CD63, ZNF28, SIGLEC1, ISG15, CWF19L2, DOCK8, CHD9, ZNF559, NMI, THOC5, SAFB2, AGGF1, R3HDM4, APOL6, SON, NOL8, SPATS2L, SCAF11, FTH1, SMC3, MINDY2, SRPRA, SLC15A3, MRPS5, UBAP2L, CHORDC1, NUP62, PLIN3, UTY, MARF1, PHACTR2, TMEM218, POLR2B, ZRANB2, IFIT5, GALNT6, SERPING1, VPS35, FAM120A, CROT, CMPK2, SNAPIN, FOSB, ALMS1, CMTM6, NEDD1, PIM3, FBXO22, FAU, CES1, CSKMT, BAZ1A, IAH1, HAUS6, TESC, AKNA, SESN3, HMGXB3, MRFAP1L1, N4BP1, RBBP6, ZNF274, MDFIC, TNFRSF14, GIMAP4, CYB5A, BPTF, PRKAR2A, GNLY, CPT2, PPTC7, ESF1, SKIC3, JCHAIN, COPS5, MESD, UBXN4, CHMP4A, PSMC2, KCTD12, AXIN1, CFD, NHSL2, RPL13, SLFN5, KLRF1, ID2, ARPC5, DCTD, MX1, AP3D1, CD96, COPB2, STX2, RPS3A, GBP3, RPL26, SEPTIN6, AREG, IFIT2, BAZ2B, RPL7, EXOC3, TLR8, SUMO1, LST1, IFIH1, VPS50, TMEM140, IKZF3, SLC4A1AP, FIP1L1, CXCL16, GNB1, ZKSCAN1, GIN1, DTX3L, RPL38, CD247, CWC27, DSC2, TXNDC16, RAB11B, TNFSF10, RPS16, RTP4, LSM8, USP7, MRPL50, SLC40A1, P2RY8, IFIT1, EEF1B2, SH3BGRL3, ANKIB1, ATP6V1B2, NKTR, NEXN, LPAR6, TAP1, EIF4ENIF1, COX11, RPS24, CLEC2D, KIF5B, RSU1, P2RX7, AAMDC, RSRP1, NT5C3A, PPP1CA, ACAP2, ANKRD44, XRN1, GIMAP8, DMPK, CD2AP, ANKRD28, MCM8, ACER3, LY6E, ZNF280D, B3GNT5, SLC35D2, PLA2G15, SLFN12, CARD8, DDX3Y, CATSPER1, ASH1L, IL6R, STAP1, TIA1, ERAP1, SLC39A10, BTN3A3, ZNF148, FECH, EIF2S2, DDX46, MRPL12, ANKRD12, MTR, RHOA, PRELID1, SRSF7, EIF1, EIF1AY, TMEM60, R3HDM1, MX2, CLK4, SAMD9L, AKAP9, RPL7A, AMY2B, CMKLR1, RPL14, HELZ2, ALPK1, RPL27, PIK3CA, CCDC71L, XAF1, ROCK1, YWHAB, PET100, TFEC, PRPF38B, NIN, JPT1, GPATCH8, GZMB, TSEN54, IGFBP7, ATRX, RIGI, RPS4Y1, RESF1, RSF1, COASY, CLU, SNX6, GBP4, CERT1, RPL34, CCR7, RFFL, MT-CO2, SMG1, MIA3, ERBIN, PAIP2, LUC7L3, KANSL1L, TPT1, SPART, DAAM1, DNAJC8, S100A10, PAK1IP1, QTMAN, PTOV1, IRF2, MTX2, USP16, OTUD6B, EIF4G3, TAF8, RBBP5, MAPRE1, RBM25, RPAP2, CHN2, RPS8, HSCB, CCNK, SETDB1, PCCB, YPEL2, KIDINS220, UBXN8, G0S2, OXR1, KDM1A, RPL13A, NMT1, THOC2, CLIC4, NBR1, SMCHD1, OSGEP, PRRC2A, SRRT, TSPO, CHRNB1, DARS1, FCGR3A, IGSF6, SGPL1, PSMC4, MAN2B1, SLFN13, MS4A14, THEM4, INTS6, NT5C2, LTBR, SDAD1, PNRC2, RPS4X, GAPDH, SH3YL1, VPS45, MEF2C, SERP1, RPL24, RHBDF2, APOL3, NUP58, IFI44L, MPHOSPH8, NAPG, DRAM1, RBM34, RNF187, ARHGAP25, COA5, CMTR2, RPS15A, DEMA1, DYNLT1, NUBP1, SMARCA5, ZNF92, ARV1, SEMA4D, MTO1, EEF1A1, ZNF106, FSAF1, E2F3, YIPF6, SLTM, PMF1, SAMD9, CEP120, CZIB, PSME3IP1, EPC2, ADAM9, STAU2, LAIR1, IKBKB, DDX60, RPS13, MTFR1L, SAP30L, HEXIM1, NKG7, ANKRD26, CD2, CNBD2, MAP3K8, KRT23, GIMAP1, PPP4R3B, HERC6, PTER, LAP3, PARP9, TMEM179B, SNX27, RSBN1, ASAH1, OAS2, WBP4, TSR1, LGALS3, TERF1, BOD1L1, EIF5B, CNOT6L, EDEM3, MRPS31, FAM78A, NAGK, RSAD2, MAN1A2, COX5A, CD302, SOCS3, SASH1, ZFP36L2, TNPO3, MARCO, PGGT1B, HERC5, IPCEF1, DDX60L, MAML3, HSPA1A, CLINT1, ABCD4, TNFRSF1A, CXCL10, TXNL4A, NXT1, TMEM87B, ZNF134, TAP2, EPSTI1, CEP78, ZFP36, GAR1, KIAA0319L, TBCE, RABGAP1L, ARHGEF10L, KCNK6, RPS17, KPNB1, KIAA0930, DDX18, BRD4, JRKL, IFIT3, UBR3, ALG6, FER, DDX42, ZFAND6, BDP1, STK16, CNBP, ZDHHC2, TIAL1, FNDC3B, ACADM, HSPA5, TTC9C, BRD8, PRF1, ARPC3, GIMAP7, PEF1, NIPBL, HERC3, RFX2, RPL10A, MNDA, DAPP1, KDM5A, RPS2, IFI16, TRMT1L, ATXN3, RPS7, LARP4B, AIM2, APOL2, PRR14L, CNTRL, GOLGA4, CDC5L, SYNCRIP, SLC25A6, PPM1N, U2SURP, ZNF22, PPIA, AFG2A, ERN1, TNFSF13B, EAF1, SIGLEC5, HMGA1, TUBA1A, VCAN, PHF11, OAS1, APRT, RPL17, ATP5MG, PPIP5K2, MSH2, ADISSP, ADD3, SUPT16H, EIF2AK2, PANK3, BCL2A1, SPCS1, PADI2, RHOC, IRF7, SCARB2, XRCC5, SSB, GNG11, PARP14, FLI1, BCL7B, TNFAIP6, RPL8, STRBP, MCMBP, EXOSC9, H2BC5, TIMP2, ABCF1, CUL1, MRPL53, LARP4, TPR, CTR9, CREB1, RBP7
Column: Table6.xlsx-monocytes_DESeq2-Unnamed_4

Genes (304): RASSF4, MRPL13, RPL11, ARPC5, CAPZB, ZNRD2, NFIA, TMSB10, ZNF276, IFT20, CRIP1, BOLA3, HSPE1, UBR3, RPS25, RPL10, ABTB1, CRK, HMGB2, MPP7, ALOX5AP, GPR34, EIF6, EIF1AY, DDX60L, MIOS, NIFK, EXOC6, WDR41, SLC35H1, TIAM1, USP3, SIRT1, CD52, MTARC1, STX4, INTS13, ARHGAP12, MRPL23, ACOX1, NKAPD1, UBXN7, SRRT, MAP3K1, GPR27, RPL35, MLXIP, RPS15A, DUSP2, TRAPPC11, DGLUCY, HMGB1, RNASEH1, ARHGAP18, TUBA4A, BRD4, SIRPA, EPG5, GLT1D1, RPL21, GPR107, LCP1, SPN, COPB1, R3HDM4, APAF1, MAP3K7CL, HSD17B4, HP, RPS12, PPP1R12B, TUBB1, CYP27A1, CD86, CANT1, IVNS1ABP, IGF2R, FTSJ3, BID, MIDEAS, ARPC1B, VPS13D, LBR, LRRK2, ATP5ME, MAN1A1, DDX18, SPECC1, KLF2, GCA, VPS33A, HNRNPA1L3, PIK3C2A, GPKOW, SCYL2, UBN2, TAP1, MGAM, UTY, PTK2B, HRH2, RPL12, TRIM25, HIBCH, CHD9, HAL, PALLD, CYCS, YBX3, NME6, SIPA1L1, SKIL, BEX4, SOD1, SEPHS1, ZMIZ1, LZTFL1, GPATCH2, NR4A1, KCTD7, VPS26A, MLLT3, DDX3Y, TMOD3, PRKCD, TVP23B, SUCLG2, PKM, CYBA, RPS27, IDE, METRNL, STXBP3, TANGO6, ATG5, WDR36, LILRA6, RPL37, RPS19, CIAO2A, MMP9, PLP2, ZC3H4, NBPF14, RPL22, RRP36, IL18R1, CYBC1, GIMAP8, UBE2Z, LY96, DDX20, ME2, CMTM2, CST7, SESTD1, RPL24, SETDB2, ZNF22, SND1, TRRAP, SIKE1, RTN4, IQGAP1, FASTKD1, RPL39, NF1, ZNF484, CKS2, AIF1, CYP4F3, EIF1AX, PGD, RTN3, LDHB, MARCO, TCEANC2, ICE2, TAFA2, WDTC1, ACTB, CIAPIN1, CDK11B, CRISPLD2, RPS4Y1, RPS7, RPS29, DDX39A, HEBP2, NQO2, PPIA, IKZF1, CHMP7, KLF9, SLC25A16, SIGLEC5, ATXN2, MOB3A, RPS2, ZNF184, C12orf57, MYO1F, NDUFA1, RBM33, STK17A, CREG1, MRC1, C1QC, ST3GAL5, KRCC1, AP2A1, DOCK2, TSPAN14, RPS20, RPL26, NACA, DHFR2, PFN1, ITSN1, PADI4, CNTLN, PPA2, ATP1B3, RBM22, C1QA, SMAP2, RPL41, RPL23, KCNJ15, RPL34, CLU, PNISR, PGS1, HLA-DRA, FBXL5, PEBP1, DMAC1, ZRANB2, TGFBI, RPS23, TTC17, ATMIN, RABGAP1L, CD163, RAF1, HCST, HINT1, LONP2, MNDA, AATF, BPGM, MRPS27, ITM2B, SLC16A7, GSK3B, FERMT3, PACSIN2, RPL32, FAM91A1, ARAP2, RPL36A, KNSTRN, C6orf120, MSRB1, ZNF26, UBR5, TPM4, FKBP5, DCAF10, P2RY13, RPL13A, PSMC1, TET3, PADI2, SGK1, DEGS1, USP15, SVIL, CTSD, RAB5A, ORC5, VSIR, H1-2, RALGAPA2, TAF8, EPM2AIP1, ANXA5, ATG16L1, SNRPD1, RBBP4, RAP1A, DOCK8, NUP50, GTF2E2, SFXN3, TOMM7, CENPC, KCTD12, UBE2D1, ARL6IP5, IL1R2, NPL, ADSS2, DYNC2I1
Column: Table6.xlsx-monocytes_DESeq2-Unnamed_8

Paper: PMC11543407 (part 6 of 8)
